Source: Rummagene, which extracts columns of genes from supplementary tables. Genes are given as human symbols even where the study used another organism, and not in the table's order.

Genes (15): RPS16 RPS13 PSMD1 RPS26 RPS18 RPS24 RPS20 RPS19 RPS23 RPS21 RPS25 RPS5 RPS17 RPS15 RPS27
Column: 42003_2023_4526_MOESM7_ESM.xlsx-Fig_1c-SAMPLE; 42003_2023_4526_MOESM7_ESM.xlsx-Fig_1d-SAMPLE; 42003_2023_4526_MOESM7_ESM.xlsx-Fig_1f-SAMPLE; 42003_2023_4526_MOESM7_ESM.xlsx-Fig_2b-ID_SAMPLE; 42003_2023_4526_MOESM7_ESM.xlsx-Fig_2c-e-ID_SAMPLE; and 4 more
Caption: the RNAseq were uploaded on FigShare together with data referring to all included figures (10.170**4**)  Supplementary Data 4

Genes (14): RPS16 RPS24 RPS19 RPS5 RPS26 RPS13 RPS25 RPS20 RPS18 PSMD1 RPS15 RPS21 RPS17 RPS23
Column: 42003_2023_4526_MOESM7_ESM.xlsx-Fig_1e-SAMPLE; 42003_2023_4526_MOESM7_ESM.xlsx-Fig_1g-SAMPLE
Caption: the RNAseq were uploaded on FigShare together with data referring to all included figures (10.170**4**)  Supplementary Data 4

Genes (13): RPS17 RPS21 RPS25 RPS26 RPS16 PSMD1 RPS15 RPS23 RPS24 RPS19 RPS20 RPS18 RPS5
Column: 42003_2023_4526_MOESM7_ESM.xlsx-Fig_1h-SAMPLE; 42003_2023_4526_MOESM7_ESM.xlsx-Fig_1i-SAMPLE; 42003_2023_4526_MOESM7_ESM.xlsx-Fig_1j-ID_scample
Caption: the RNAseq were uploaded on FigShare together with data referring to all included figures (10.170**4**)  Supplementary Data 4

Genes (13): RPS20 RPS26 RPS19 RPS5 RPS17 RPS15 RPS24 RPS27 RPS13 RPS21 RPS16 RPS18 PSMD1
Column: 42003_2023_4526_MOESM7_ESM.xlsx-Fig_3h-j-ID_sample
Caption: the RNAseq were uploaded on FigShare together with data referring to all included figures (10.170**4**)  Supplementary Data 4

Genes (457): CHEK1 UBE2V1 RPAIN ATM POLH EMSY UBE2D3 MGME1 RECQL5 UBE2U ALKBH1 TICRR RNF138 RAD54B NOP53 MUS81 RNF8 MNAT1 PAXX CHEK2 REXO4 FANCF MCMDC2 TAF2 MEIOC SUMO1 MUTYH PARK7 PSMD14 RAD21 FANCG BTG2 GTF2H4 ERCC3 SETX MBD4 RNF113A CSNK1E FBXW7 NUCKS1 SF3B3 BABAM1 ZBTB1 ZMPSTE24 DNTT TP53BP1 MRNIP FANCI SWSAP1 RNASEH2C TDG AP5S1 FAAP20 RTEL1 HMGB1 FTO POLL DDX11 RPA1 ALKBH3 TAF7 UVSSA BCCIP POLK TP73 UBE2V2 RBX1 RIF1 ERCC8 FAN1 MEN1 RAD21L1 BLM MAD2L2 USP3 TAF9 APEX2 INO80 CDK9 MRE11 EYA1 MGMT RBBP8 SUPT20H FOXM1 CENPX GTF2H1 TAF6L FANCB ENDOV ANKLE1 CUL4A TADA2B SETD2 ASCC3 SSRP1 MTA1 XRCC2 USP22 ATXN7 ASF1A NSMCE4A OTUB1 GEN1 VCPIP1 RAD52 POLD2 WRNIP1 EYA2 DNA2 RFC5 HROB ACTR8 ERCC4 EEPD1 MMS22L POLE2 EME2 PTTG1 RAD50 STUB1 RUVBL1 POLM UIMC1 PRMT6 DCLRE1A XRCC5 DHX9 SUPT16H TOPBP1 PCLAF NEIL3 TAOK3 MC1R ZRANB3 NBN RAD51B INO80D LIG1 RECQL4 FANCE ATRIP UBE2B RPA3 MARF1 SLC30A9 MSH4 DDB2 USP10 CHD1L KAT2A NABP1 KAT5 RAD51 SAMHD1 PSME4 POLD1 RRM1 TRAIP FAAP100 H2AC25 PPP5C POLB FBH1 MDC1 RAD23B MSH6 RAD51AP2 SMUG1 TIMELESS ENY2 TADA1 USP7 NONO RAD54L PDS5B MORF4L2 PARP3 TDP2 JMY SMARCAD1 INO80B H2AX KAT2B CIB1 TRRAP BOD1L1 PALB2 RAD18 PDS5A RAD23A SFPQ ERCC1 POLD4 MPG ATXN3 FANCM GTF2H2C POLN EID3 MSH3 RPA4 UBE2N EPC2 XRCC3 TFPT PMS2 HUWE1 SGF29 GGN SPRTN HUS1B VCP PRRX1 RNF111 RAD17 USP1 RNASEH2A WDR48 GTF2I ASCC1 SFR1 ATXN7L3 SMG1 KIN SLF2 NSMCE1 TAF10 TRIM28 PNKP DCLRE1C SHLD2 EXO5 RAD51D SIRT6 TRIP12 RFC2 PAGR1 CDK1 POLI RNF169 INO80E XRCC6 CETN2 TDP1 AUNIP POLQ TAF4 UVRAG GTF2H3 UNG CDK7 PARG RAD51AP1 UBE2T RAD1 UBR5 APLF SUPT3H PIF1 ABRAXAS1 HMGA1 DOT1L EME1 REV1 NSMCE2 DMAP1 PMS1 ATR XPA GTF2H5 LIG3 NHEJ1 SMC6 GCNA HUS1 CDCA5 GTF2H2 EYA4 FH CUL4B TAF5 PARP10 PARP2 NSD2 SMC1A WRN BABAM2 WRAP53 PARP4 ESCO2 SMC3 SIRT1 FANCC PRKDC POLG2 NFRKB EXD2 BRIP1 MLH1 HELB PIAS4 YY1 MCM8 KMT5B DMC1 CCDC117 HINFP USP47 PRIMPOL UPF1 RAD51C CDKN2D FEN1 TAF12 KMT5C SHPRH RPA2 SUPT7L CDC5L TEX264 APEX1 TREX2 RFC3 DDX1 SMARCAL1 TMEM161A OGG1 WDR33 CDC14B SMCHD1 CHAF1A EGFR UFL1 PCNA MORF4L1 DDB1 WDHD1 SIRT7 ASCC2 NPM1 XAB2 MMS19 LIG4 POLE TRIP13 PRPF19 TP53 UBE2W SLX4 KIF22 NPAS2 FBXO6 ZSWIM7 BRCA1 BRCC3 HDAC10 USP51 FZR1 USP28 NEIL2 NEIL1 SF3B5 CHAF1B TAOK1 CETN1 FAAP24 NTHL1 XPC CHRNA4 PAXIP1 KAT7 CEP164 FANCA RMI2 HSF1 FANCL ERCC5 UBQLN4 EYA3 SLX1B ACTR5 PARP1 XRCC4 RHNO1 AP5Z1 HELQ INO80C HPF1 CENPS POLA1 RNASEH2B TIGAR RFC1 SMC5 TONSL GADD45A UHRF1 CYREN MLH3 MSH5 CDK2 SLX1A UCHL5 ALKBH2 RFWD3 EXO1 SHLD1 HMGA2 MCRS1 CINP PARP9 POLD3 RPS3 ERCC2 SLF1 DTX3L REV3L ACTL6A MSH2 RECQL TAF6 RAD9A UBE2A ABL1 TAF5L NSMCE3 TEX15 DCLRE1B RADX CNOT12 PARPBP NABP2 POLDIP2 ETAA1 USP45 FAM111A RNF168 FGF10 RRM2B COMMD1 MCM9 CGAS ADPRS HERC2 RUVBL2 CEBPG TTC5 INIP FANCD2 SETMAR BARD1 SPIDR TADA3 BACH1 CLSPN RFC4
Column: 42003_2023_4526_MOESM7_ESM.xlsx-Fig_5e-Gene
Caption: the RNAseq were uploaded on FigShare together with data referring to all included figures (10.170**4**)  Supplementary Data 4

Genes (145): TUBB3 SUGT1 USP16 JTB CLTC CEP250 TUBB1 MYBL2 TUBD1 CENPT PLK2 YEATS4 HASPIN UBA3 ARPP19 EML4 PBK TUBA8 KIF18B TUBB4B CDK11B CDK1 TBCD TPX2 FBXL7 TUBGCP2 TUBA3D SETDB2 PLK3 ABRAXAS2 NUP88 HGF ESPL1 MYB MASTL TTYH1 CDCA5 PPP5C TUBA4A SNX33 ENSA KIF22 CDT1 TUBAL3 EDNRA PPP2R2D TUBB4A CHFR TUBB2A RPS6 NEK2 PRDM5 DIS3L2 XRCC2 WEE1 SKA1 ZNRD2 CDC23 CIT NEK4 PBRM1 TUBB6 SMC3 POLE TUBG1 RNF2 CDC6 MEN1 DCTN3 TUBA1B RAN PLK4 DCTN1 PKMYT1 ANAPC11 CENPW TUBE1 SNX9 IK INCENP NOLC1 CENPE CDC25B TUBA1A SKA3 AKAP8 CETN2 WDHD1 RGS14 CUL3 KIF15 PPP1R12A USP3 LATS1 TUBB8B TUBB8 WEE2 TUBB SNX18 MCPH1 ZNF830 KIF11 TUBA4B NRDE2 TUBA1C CENPC CENPF PLK1 NEK3 DNMT3A TUBGCP3 AURKB ABL1 TUBGCP4 NUP214 RECQL5 MYBL1 TUBGCP5 RAB6C VCPIP1 ZW10 CDCA8 TADA3 NDC80 DYNC1H1 AZI2 NCAPD2 E2F4 CETN1 TUBB2B TUBA3E SKA2 TUBG2 GEM MIS12 CCNO TUBGCP6 WAPL PHF13 CDK11A CLTCL1 TUBA3C PLK5 CLIP1 NUDT15
Column: 42003_2023_4526_MOESM7_ESM.xlsx-Fig_5f-Gene
Caption: the RNAseq were uploaded on FigShare together with data referring to all included figures (10.170**4**)  Supplementary Data 4

Paper: PMC9894938
